Gene lists read by software from the paper's tables and supplementary files (Rummagene). Names were converted to human gene symbols, whatever the organism studied; row order is not kept.

Genes (29): THSD7A, LMO7, TRPV1, BRD4, FZD3, STAM, RUFY2, CCT4, RNF41, PTGFRN, SUMF1, PTPRS, MCHR2, SCN1A, NME7, AGPAT2, AP3M2, LATS2, NEUROD1, TRAPPC1, SSTR3, GIT1, LHX6, SSTR4, APPL1, NCKAP5, HDAC4, OCA2, NGEF
Column: NIHMS1537448-supplement-SI_dataset_2.xlsx-SI_Dataset_S2_MAGMA-neural-gene-Unnamed_293
Caption: of 698 manually curated gene sets with a neural theme (subdivided into eight categories) (**Supplementary Dataset 2**)

Genes (30): LMX1A, ANKRD52, SKOR2, WFS1, PURA, LHX6, PTP4A3, SLC5A1, RIT2, ATF7, ALDOA, OPA1, IGF2BP1, GLRA3, SSTR4, KAT6B, VPS33A, FLI1, SSTR5, NEGR1, IFT88, MAFB, FGF22, NEFM, SCN2A, DNA2, VPS13A, SCHIP1, SCD, FOXB1
Column: NIHMS1537448-supplement-SI_dataset_2.xlsx-SI_Dataset_S2_MAGMA-neural-gene-Unnamed_294
Caption: of 698 manually curated gene sets with a neural theme (subdivided into eight categories) (**Supplementary Dataset 2**)

Genes (31): LMX1B, SSTR5, ATP2C1, BSN, OCLN, GRIA4, SOCS7, SSBP3, TAAR1, ZIC1, NEK1, FBXO31, CLIP1, PTPN14, CAMKK2, STOX1, PTGES3L, SCN3A, GPR132, PAN2, ST8SIA2, TUBA1A, TNFRSF11B, NID2, ZDHHC8, IL1RAPL1, SYN3, OLIG2, BBC3, GRAMD1B, PEX2
Column: NIHMS1537448-supplement-SI_dataset_2.xlsx-SI_Dataset_S2_MAGMA-neural-gene-Unnamed_295
Caption: of 698 manually curated gene sets with a neural theme (subdivided into eight categories) (**Supplementary Dataset 2**)

Genes (30): ATP5F1B, STK39, KLK8, TAAR1, DDX21, GNAL, RBMS3, ERC1, CHST11, PDIA3, MEPE, NEURL1, B9D1, OTX1, STK17B, PEX5, TAAR2, LRP8, COQ7, SCHIP1, SH3KBP1, HECTD1, PTPN5, DGCR2, MKKS, TBR1, SCN8A, LRP4, DOC2B, KNTC1
Column: NIHMS1537448-supplement-SI_dataset_2.xlsx-SI_Dataset_S2_MAGMA-neural-gene-Unnamed_296
Caption: of 698 manually curated gene sets with a neural theme (subdivided into eight categories) (**Supplementary Dataset 2**)

Genes (30): CNTNAP4, PARK7, RAI1, TACR1, SDR9C7, INPP4A, VPS13C, LRP5, TRAPPC11, OTX2, CDON, FZD9, CITED2, USP6NL, HTRA2, NIPBL, TBX21, BASP1, EIF2B1, DOC2A, NGEF, RB1, KCNIP3, VNN1, PXN, ALMS1, SCN9A, TAAR5, INTU, KIFBP
Column: NIHMS1537448-supplement-SI_dataset_2.xlsx-SI_Dataset_S2_MAGMA-neural-gene-Unnamed_297
Caption: of 698 manually curated gene sets with a neural theme (subdivided into eight categories) (**Supplementary Dataset 2**)

Genes (29): SYNPO, EPM2A, SHANK1, TBXAS1, SGK3, FTH1, DBNL, CAPRIN1, DPCD, NIN, ZNF594, TAAR6, DAB2IP, DGKE, TAC3, GNPAT, DLC1, ARHGEF4, NMU, AK1, REST, PCSK6, AGO2, SRGN, MAFK, TBX22, NRSN1, GTF2H3, NFASC
Column: NIHMS1537448-supplement-SI_dataset_2.xlsx-SI_Dataset_S2_MAGMA-neural-gene-Unnamed_298
Caption: of 698 manually curated gene sets with a neural theme (subdivided into eight categories) (**Supplementary Dataset 2**)

Genes (28): SLC27A5, ARAP1, VPS26A, FEZF2, ZBTB18, NLGN1, LRRC4B, SNX5, MADD, TCTN2, DNAJC13, SEC24D, RFX4, PAH, SHH, ATRN, MED31, MARCKS, NMNAT2, TAL1, CECR2, ZNF521, TERT, TAAR8, ALX1, DYNC1LI1, MYO1A, QKI
Column: NIHMS1537448-supplement-SI_dataset_2.xlsx-SI_Dataset_S2_MAGMA-neural-gene-Unnamed_299
Caption: of 698 manually curated gene sets with a neural theme (subdivided into eight categories) (**Supplementary Dataset 2**)

Genes (30): PAX1, ENO2, SLC14A2, TAAR9, RAB3GAP1, GCNT4, CADPS, SIGMAR1, EEF2K, SLC27A4, SOSTDC1, SPHKAP, LEF1, MAP4, NMRAL1, MAG, NOX4, TGFBR1, CEND1, RAPGEF5, SUPV3L1, RGS2, SEMA7A, FBXO39, SECISBP2, NEMP1, DEAF1, S100G, NCOR2, DLL1
Column: NIHMS1537448-supplement-SI_dataset_2.xlsx-SI_Dataset_S2_MAGMA-neural-gene-Unnamed_300
Caption: of 698 manually curated gene sets with a neural theme (subdivided into eight categories) (**Supplementary Dataset 2**)

Genes (29): CEACAM18, ROBO1, NCOA3, ARFGEF2, PAX3, SUCO, NOS1, TGFBR2, LDB3, MAGOH, PIWIL1, CIT, SHANK2, STAT6, TIPARP, TMEFF2, TAC1, SLC18A3, RAPH1, AK5, CALY, HKDC1, CHRD, ELP1, DCDC2, STX6, MAGED1, SLC25A22, FZR1
Column: NIHMS1537448-supplement-SI_dataset_2.xlsx-SI_Dataset_S2_MAGMA-neural-gene-Unnamed_301
Caption: of 698 manually curated gene sets with a neural theme (subdivided into eight categories) (**Supplementary Dataset 2**)

Genes (30): RASSF8, RORA, S1PR4, NOX3, SHKBP1, SPINT2, CYP26B1, SETD2, JPH3, TRPV2, PSIP1, TAC3, SV2C, SIRT6, LMO4, TACR2, RIMS1, LRRC8B, KRT20, NPHP3, TGM2, ADGRD1, CNTNAP1, LRP1, PAX6, SLC22A1, CDON, CYFIP1, PEX5L, MAN2B1
Column: NIHMS1537448-supplement-SI_dataset_2.xlsx-SI_Dataset_S2_MAGMA-neural-gene-Unnamed_302
Caption: of 698 manually curated gene sets with a neural theme (subdivided into eight categories) (**Supplementary Dataset 2**)

Genes (29): UNC13A, RPL38, NUAK1, TAC4, TBR1, EVL, STK36, SLC22A12, UHRF1, EXTL1, ULK1, NRGN, MANBA, NPTXR, LGR5, WDFY3, IFT25, TSPAN15, THRA, PAX7, NLGN3, SYNGAP1, AP3B1, ANKRD52, HRH3, CABLES1, ENO1, GAL, RAVER2
Column: NIHMS1537448-supplement-SI_dataset_2.xlsx-SI_Dataset_S2_MAGMA-neural-gene-Unnamed_303
Caption: of 698 manually curated gene sets with a neural theme (subdivided into eight categories) (**Supplementary Dataset 2**)

Genes (29): NR3C2, NEUROG3, MAPK8IP3, CDH12, KRT25, MAOA, ANKRD11, RBM41, SLC6A2, MGLL, CDH13, PAX9, AP2A1, TBC1D2B, DYNC1LI1, KSR1, CASK, DOCK4, NUP50, SLC25A12, TACR1, NCKIPSD, RXRG, THRB, FEV, DNMT3L, R3HDM2, FGFRL1, PUS1
Column: NIHMS1537448-supplement-SI_dataset_2.xlsx-SI_Dataset_S2_MAGMA-neural-gene-Unnamed_304
Caption: of 698 manually curated gene sets with a neural theme (subdivided into eight categories) (**Supplementary Dataset 2**)

Genes (30): RIPPLY3, ARHGEF9, DDX51, NRXN3, GALNT16, SLC40A1, USP15, KLF7, MAP1B, ITGA11, CEND1, TNKS, FAM241B, FRS2, EPB41, SALL1, PBX1, UCHL1, TACR2, SPATA31F1, RCOR2, DNM3, NME7, CYCS, HYDIN, CDK5R1, SNRPN, SLC6A3, APOL2, SYT7
Column: NIHMS1537448-supplement-SI_dataset_2.xlsx-SI_Dataset_S2_MAGMA-neural-gene-Unnamed_305
Caption: of 698 manually curated gene sets with a neural theme (subdivided into eight categories) (**Supplementary Dataset 2**)

Genes (31): COL13A1, SEMA3F, REXO1, GPR26, SYNJ1, NOC4L, LIAS, RAX, ANKRD26, TOMM20, VPS54, MAP2, HYDIN, UNC5C, MON2, TLR9, CSGALNACT1, NSUN6, NUMB, SLC6A4, SCHIP1, PCSK5, YWHAZ, TOP1, SNURF, FAT1, HES4, TACR3, HLA-C, DISC1, PLCB1
Column: NIHMS1537448-supplement-SI_dataset_2.xlsx-SI_Dataset_S2_MAGMA-neural-gene-Unnamed_306
Caption: of 698 manually curated gene sets with a neural theme (subdivided into eight categories) (**Supplementary Dataset 2**)

Genes (31): CACNA1H, PEX5L, C10orf90, TYSND1, MAP6, LDHA, ARC, DDX4, NTRK3, P2RX2, UNC13A, CACNA2D3, TNKS, SOCS7, B4GALT2, PDGFRA, VAX1, SCG5, TBXA2R, KNDC1, SPN, SLC6A5, BNC2, PCDHAC2, TBCB, SUCLA2, XPOT, PYCARD, MED31, TPH1, RFTN1
Column: NIHMS1537448-supplement-SI_dataset_2.xlsx-SI_Dataset_S2_MAGMA-neural-gene-Unnamed_307
Caption: of 698 manually curated gene sets with a neural theme (subdivided into eight categories) (**Supplementary Dataset 2**)

Genes (29): MBTD1, INTS1, SLC6A9, AP2M1, ZNF384, BSN, ZNF423, PPA1, KIF3A, NAPA, RGS6, TSPO, SHH, DNAJC5, CHST11, MUC6, POGZ, NDE1, TFB1M, SLC17A7, STX1A, ROBO4, PDK1, IRS2, WWC1, MAPT, THRA, NUBPL, SRSF12
Column: NIHMS1537448-supplement-SI_dataset_2.xlsx-SI_Dataset_S2_MAGMA-neural-gene-Unnamed_308
Caption: of 698 manually curated gene sets with a neural theme (subdivided into eight categories) (**Supplementary Dataset 2**)

Genes (31): NCAN, ARPC4, SIM1, TTR, THRB, NUDT1, SFMBT2, RIC8B, ZDHHC17, WASF1, DYM, SYNRG, VAMP8, CDON, SYNE1, DEPDC7, NDE1, CC2D1A, NIPAL3, MBD1, PDPK1, USP18, ZNF10, USP5, MYH9, APH1A, AUTS2, CACNA2D3, SLC9A1, PEX11B, NCAM2
Column: NIHMS1537448-supplement-SI_dataset_2.xlsx-SI_Dataset_S2_MAGMA-neural-gene-Unnamed_309
Caption: of 698 manually curated gene sets with a neural theme (subdivided into eight categories) (**Supplementary Dataset 2**)

Genes (29): SIX1, MRPL21, TRH, PEX11B, CRTC1, PFAS, RICTOR, MBP, SEMA4C, MKS1, TUBA4A, SYNPO, SLC4A10, TBX22, TSC22D1, PARM1, SMO, NPFFR1, TADA2A, PHB2, DACT1, PIP5K1C, RAB6B, OMG, HESX1, EIF4G1, AP3D1, GNA13, NUGGC
Column: NIHMS1537448-supplement-SI_dataset_2.xlsx-SI_Dataset_S2_MAGMA-neural-gene-Unnamed_310
Caption: of 698 manually curated gene sets with a neural theme (subdivided into eight categories) (**Supplementary Dataset 2**)

Genes (31): SMARCC1, KRAS, IFT57, SLC35C1, SIK3, TUBB, SIX3, CA10, OGDH, KCNH3, PHEX, MED31, STX1A, NRP2, SYNGAP1, LPCAT3, LRRC7, TRHR, TAOK2, RIMKLB, ZCCHC14, SMPD1, GJB6, KALRN, LRRC20, HSD17B7, CLN6, MCF2, PCNX3, ZNF268, MTF2
Column: NIHMS1537448-supplement-SI_dataset_2.xlsx-SI_Dataset_S2_MAGMA-neural-gene-Unnamed_311
Caption: of 698 manually curated gene sets with a neural theme (subdivided into eight categories) (**Supplementary Dataset 2**)

Genes (31): SRCIN1, PIGA, PTPRO, PTPRB, FIGN, CNTNAP5, PIP5K1C, RIMS4, TUBB1, TBC1D3G, EIF4EBP2, ZEB1, NEIL3, OSBPL10, SKI, DKK1, SLC24A2, MECP2, NRP1, GNAQ, LRRN1, CHMP5, SNRK, PER2, MAPK8IP2, STXBP3, LEF1, TRPV1, CHD7, SMARCC2, USP14
Column: NIHMS1537448-supplement-SI_dataset_2.xlsx-SI_Dataset_S2_MAGMA-neural-gene-Unnamed_312
Caption: of 698 manually curated gene sets with a neural theme (subdivided into eight categories) (**Supplementary Dataset 2**)

Genes (31): PITX1, PTPRR, CHD7, WASF1, NTSR2, SRC, DMXL2, SUCO, SLC1A2, PACRG, TSHB, DYNC2LI1, SIRT1, TUBB3, ARSL, GNAS, TMEM100, CCDC88A, CACNA2D4, SYNGR1, GRIA1, TBL2, ALS2, PARL, PALLD, NODAL, RMND5A, MET, SYNGAP1, CBX4, CSNK1E
Column: NIHMS1537448-supplement-SI_dataset_2.xlsx-SI_Dataset_S2_MAGMA-neural-gene-Unnamed_313
Caption: of 698 manually curated gene sets with a neural theme (subdivided into eight categories) (**Supplementary Dataset 2**)

Genes (30): FMN2, BAIAP2, DLGAP3, PITX2, NCOA6, SLC6A5, TNFRSF19, MID1, CACNA1C, IFT25, SRPK2, CDK5R1, SLC6A3, ZFC3H1, SIRT6, LTB4R2, ZC3H12B, TBX1, TSHR, HDAC8, TUBB4A, NDST1, RNF141, LURAP1L, HAP1, NFASC, PAFAH1B1, CES3, BACE1, PEBP1
Column: NIHMS1537448-supplement-SI_dataset_2.xlsx-SI_Dataset_S2_MAGMA-neural-gene-Unnamed_314
Caption: of 698 manually curated gene sets with a neural theme (subdivided into eight categories) (**Supplementary Dataset 2**)

Genes (29): CLCF1, PKD1, BEND3, PAK6, VAMP7, LGI1, MITF, WASF1, TBX6, IFT25, TSPO, SLC6A4, RAP1GDS1, ANKH, SRPK3, CHRNA9, RTN4, TUBB4B, MYG1, SUFU, PALD1, PREX1, CD163L1, ALMS1, NEURL1, RNF150, SLC24A2, FAT4, ZNF423
Column: NIHMS1537448-supplement-SI_dataset_2.xlsx-SI_Dataset_S2_MAGMA-neural-gene-Unnamed_315
Caption: of 698 manually curated gene sets with a neural theme (subdivided into eight categories) (**Supplementary Dataset 2**)

Genes (29): RAB23, PPP1R9A, PRKN, MKLN1, KALRN, SSTR2, LGI1, RIC8A, SELENOK, CACNA2D2, L1TD1, SLC25A11, FGFRL1, SMARCA1, PLAU, PRF1, UCN2, ERC2, FKBP8, MAPK8IP3, CYP26B1, DYNLT2B, RNF180, RERG, ADAMTS1, NAP1L1, NCAN, TUBB8, ADCY8
Column: NIHMS1537448-supplement-SI_dataset_2.xlsx-SI_Dataset_S2_MAGMA-neural-gene-Unnamed_316
Caption: of 698 manually curated gene sets with a neural theme (subdivided into eight categories) (**Supplementary Dataset 2**)

Genes (31): JMJD6, CHD7, UCN3, OSBPL8, RGMA, LYPD8, ADAMTS3, AFF1, ACTR3, CYCS, PATE3, RNF39, TFRC, S1PR2, RTEL1, SLCO1B1, ACOT11, SRR, PTTG1, NBEA, TYR, PMM2, NEUROG2, ADAMTS14, GABBR1, GLUD1, SSTR5, TSNARE1, HAP1, KIF5A, SMARCC1
Column: NIHMS1537448-supplement-SI_dataset_2.xlsx-SI_Dataset_S2_MAGMA-neural-gene-Unnamed_317
Caption: of 698 manually curated gene sets with a neural theme (subdivided into eight categories) (**Supplementary Dataset 2**)

Genes (31): UTS2, RETN, NPAS3, UTS2R, RNF4, LHFPL4, USP14, ATMIN, CCDC88A, FAM20C, LHX5, KIF5A, SMPD1, CRLF1, NAV3, NRXN1, HYDIN, STK11, RRN3, TBATA, FGF22, THAP7, GIGYF2, PRRX1, BCAT1, CEP295, DARS1, ADCY7, KCNH1, PATE4, MMP3
Column: NIHMS1537448-supplement-SI_dataset_2.xlsx-SI_Dataset_S2_MAGMA-neural-gene-Unnamed_318
Caption: of 698 manually curated gene sets with a neural theme (subdivided into eight categories) (**Supplementary Dataset 2**)

Genes (29): DCLK1, RNF111, CDK5RAP2, RPGRIP1L, XIAP, PPP3CB, SNAP25, MGAT4C, UTS2R, B3GAT1, TNS3, SLC6A1, SGPL1, LY6G6F, PNN, RORA, COL15A1, BNC2, CNKSR3, PCDH17, CDH23, GLUL, MPV17, NRXN2, STK17A, GPSM1, CTNNBIP1, GPR50, MTOR
Column: NIHMS1537448-supplement-SI_dataset_2.xlsx-SI_Dataset_S2_MAGMA-neural-gene-Unnamed_319
Caption: of 698 manually curated gene sets with a neural theme (subdivided into eight categories) (**Supplementary Dataset 2**)

Genes (31): MPZ, CACNG4, PCDH7, ARL8B, RPL15, FNDC3B, ABCA12, FHIP2A, SOD2, MAP4K4, GATAD2A, OTOF, VIP, STK38L, TDP1, LGI1, LRPPRC, HTR5A, STK17B, YARS1, RLIG1, POLH, RELN, MBTD1, TWSG1, USP46, PIP5K1C, PCBD1, CACNA2D2, TM4SF19, CWF19L2
Column: NIHMS1537448-supplement-SI_dataset_2.xlsx-SI_Dataset_S2_MAGMA-neural-gene-Unnamed_320
Caption: of 698 manually curated gene sets with a neural theme (subdivided into eight categories) (**Supplementary Dataset 2**)

Genes (29): SIRT1, SALL4, FGF21, MRPL42, VIPR1, PCNX1, TTLL7, CABP1, RTN4R, RTN4RL1, KLF4, STK24, TRABD2A, POR, DYM, MKS1, MSX1, SOX1, APOE, RPL28, PFKP, ITM2B, DPYSL5, DLG5, DISC1, UNC5B, BMAL2, ADAMTS6, FKRP
Column: NIHMS1537448-supplement-SI_dataset_2.xlsx-SI_Dataset_S2_MAGMA-neural-gene-Unnamed_321
Caption: of 698 manually curated gene sets with a neural theme (subdivided into eight categories) (**Supplementary Dataset 2**)

Genes (27): SOX2, POU1F1, FADS2, MKS1, MUSK, PPIB, RPS27, MMP28, CHRNA10, FHIP2B, SV2B, PDCD10, HOMER1, BSCL2, STK25, EHMT1, UIMC1, SLC29A3, PCLO, VIPR2, DPYSL5, IFT57, RRAGD, IFT80, PLXNC1, RYBP, ADGRG1
Column: NIHMS1537448-supplement-SI_dataset_2.xlsx-SI_Dataset_S2_MAGMA-neural-gene-Unnamed_322
Caption: of 698 manually curated gene sets with a neural theme (subdivided into eight categories) (**Supplementary Dataset 2**)

Genes (29): NTN1, ENC1, ADAMTS20, MEGF11, PDE3A, RREB1, C1QC, TUBA1A, GIT1, SRCIN1, TRMT1L, CDH23, ZNF559, TRIB2, LHX2, SHROOM3, TMCC3, SLC6A12, TMEM191B, STK33, POU3F3, CIDEB, FBXW7, ARHGEF6, IFT57, ICMT, MYD88, SLC4A10, SOX3
Column: NIHMS1537448-supplement-SI_dataset_2.xlsx-SI_Dataset_S2_MAGMA-neural-gene-Unnamed_323
Caption: of 698 manually curated gene sets with a neural theme (subdivided into eight categories) (**Supplementary Dataset 2**)

Genes (29): FIGN, SALL3, SCN2A, TMEM219, SRD5A3, ATG12, RYR3, KCNB1, NR2C1, TSPAN9, FARSA, NTN1, SUZ12, GIT1, VSIR, POU3F4, SCYL1, EPN1, RASSF5, SUPT20H, MYH10, WDR19, PICK1, PDE4D, RPL12, HAND2, SP4, ESPN, STK38
Column: NIHMS1537448-supplement-SI_dataset_2.xlsx-SI_Dataset_S2_MAGMA-neural-gene-Unnamed_324
Caption: of 698 manually curated gene sets with a neural theme (subdivided into eight categories) (**Supplementary Dataset 2**)

Genes (29): SLC6A13, SPP1, PSAP, ULK1, STK38L, SLC5A11, TRIM50, RTN1, MED1, TMOD2, CHST3, MTHFS, CHD6, SCRIB, C5AR2, CDC42BPB, QKI, DMRT3, MAVS, CHD7, PDIA6, SAR1B, VEZT, FBXO16, SDF4, ARID5B, AMBRA1, ATG5, MYO5A
Column: NIHMS1537448-supplement-SI_dataset_2.xlsx-SI_Dataset_S2_MAGMA-neural-gene-Unnamed_325
Caption: of 698 manually curated gene sets with a neural theme (subdivided into eight categories) (**Supplementary Dataset 2**)

Genes (28): ALX4, CHD4, MYO6, SHANK3, SV2A, NFIX, HDAC8, SYT10, PELI2, SLC17A3, DLL1, POMK, STK39, TRMT2A, SBK1, CTSA, KAT6B, SPTAN1, CHD7, CLOCK, METAP2, KCTD12, DCAF17, KIF17, RAB14, ZDHHC8, MAPK8IP1, CHST3
Column: NIHMS1537448-supplement-SI_dataset_2.xlsx-SI_Dataset_S2_MAGMA-neural-gene-Unnamed_326
Caption: of 698 manually curated gene sets with a neural theme (subdivided into eight categories) (**Supplementary Dataset 2**)

Genes (29): ZC3H10, TRPM1, SBNO1, SPOCK2, PPT1, JPH1, STK4, STIM2, LMNB2, MYO7A, CXCL14, SPAG6, USP44, PRDM16, TRIB2, HHAT, NCDN, KCNIP3, PHF2, TSC2, TAOK2, CHST10, STXBP3, KDM5A, CELF3, NAV2, GAP43, ANKH, SSBP3
Column: NIHMS1537448-supplement-SI_dataset_2.xlsx-SI_Dataset_S2_MAGMA-neural-gene-Unnamed_327
Caption: of 698 manually curated gene sets with a neural theme (subdivided into eight categories) (**Supplementary Dataset 2**)

Genes (29): AKAP5, HIVEP3, NXN, TSSK2, LRRK2, SYN1, PLXNB2, AMDHD1, AJUBA, ASCC1, SH3KBP1, ISY1-RAB43, AP1B1, STAP2, NAGLU, FAM131B, TAAR1, CALY, PRKG2, CYP26B1, NUP133, GTF2IRD1, PHF21B, MSI2, NCOR2, ATP1B1, TPGS1, ALS2, SCRT1
Column: NIHMS1537448-supplement-SI_dataset_2.xlsx-SI_Dataset_S2_MAGMA-neural-gene-Unnamed_328
Caption: of 698 manually curated gene sets with a neural theme (subdivided into eight categories) (**Supplementary Dataset 2**)

Genes (28): TACR1, CABIN1, IFT122, CLOCK, SNRK, RGMA, S100B, NCAM1, PSMC5, CADPS2, RAD51AP1, SLC12A6, TLX3, SHANK1, DDIT4, MAPK7, FKBP8, TAL2, SFXN1, FXR2, CSRNP1, ESAM, TRPV4, CDK17, MRTFB, PHLDA1, RASSF3, SCRT2
Column: NIHMS1537448-supplement-SI_dataset_2.xlsx-SI_Dataset_S2_MAGMA-neural-gene-Unnamed_329
Caption: of 698 manually curated gene sets with a neural theme (subdivided into eight categories) (**Supplementary Dataset 2**)

Genes (28): ARPP21, NEURL1B, FKRP, NLRP12, SRR, GAL, PSEN1, NDN, SOCS7, CARTPT, MICU1, PIAS2, AKT3, TACR2, FAM20C, GABBR2, SELENOT, BRSK1, RBX1, TCF7L2, ARRDC1, CAMK2G, TXNIP, MESP1, PTGR1, NEDD1, FOXP2, TXN2
Column: NIHMS1537448-supplement-SI_dataset_2.xlsx-SI_Dataset_S2_MAGMA-neural-gene-Unnamed_330
Caption: of 698 manually curated gene sets with a neural theme (subdivided into eight categories) (**Supplementary Dataset 2**)

Genes (28): PDGFC, OIT3, CADPS2, HECTD1, AKAP3, ASH1L, AKTIP, NRN1, TACR3, ZEB1, METTL14, RIN1, PIWIL2, SLITRK1, NOX3, DOCK10, CLEC2D, TXNRD2, CTNNBIP1, ATP23, NAPB, BCL2L11, PTCH1, NDP, BMERB1, DYNC2H1, NCOR1, CHRNB2
Column: NIHMS1537448-supplement-SI_dataset_2.xlsx-SI_Dataset_S2_MAGMA-neural-gene-Unnamed_331
Caption: of 698 manually curated gene sets with a neural theme (subdivided into eight categories) (**Supplementary Dataset 2**)

Genes (29): RAP1B, NCOR2, SH2D3C, PRPH, DACT1, SERP1, TGS1, DERL2, PAQR6, RGMA, SNPH, TSPOAP1, PSPC1, DPCD, SPEF2, TBXA2R, METTL16, HSP90AA1, PLA2G12B, NDUFS4, TWSG1, APAF1, UBE3A, PTH, PKNOX2, TCOF1, NEUROG2, LYPD1, POU2AF3
Column: NIHMS1537448-supplement-SI_dataset_2.xlsx-SI_Dataset_S2_MAGMA-neural-gene-Unnamed_332
Caption: of 698 manually curated gene sets with a neural theme (subdivided into eight categories) (**Supplementary Dataset 2**)

Genes (27): PRLH, CELF5, P4HA1, CCDC77, RAB15, UBXN7, SALL4, SESTD1, ADGRA2, PLPPR4, NEDD4, ARPC3, TTYH3, GRHL2, THRB, TOPORS, ABI2, CD69, SDC3, PLCB2, TDG, PTHLH, SPIB, GRIN3B, PERP, FZR1, RASGRP4
Column: NIHMS1537448-supplement-SI_dataset_2.xlsx-SI_Dataset_S2_MAGMA-neural-gene-Unnamed_333
Caption: of 698 manually curated gene sets with a neural theme (subdivided into eight categories) (**Supplementary Dataset 2**)

Genes (29): GRAMD1C, NEFM, KRT86, GRIN2C, TLK1, VANGL2, SV2A, PGAP1, IFT80, APC2, PLEKHG5, C2CD3, SETD1B, KLRF1, PTH1R, CYB5R4, UFD1, GLUL, PHC2, NUDT13, RPS13, UHMK1, RLN3, CDH23, BCLAF1, SYNGR1, CRIPTO, UNC80, VPS54
Column: NIHMS1537448-supplement-SI_dataset_2.xlsx-SI_Dataset_S2_MAGMA-neural-gene-Unnamed_334
Caption: of 698 manually curated gene sets with a neural theme (subdivided into eight categories) (**Supplementary Dataset 2**)

Genes (28): SFPQ, BRPF1, VIPR2, SFMBT2, SHROOM3, PI4KA, ZBTB20, TM9SF2, TDO2, TPH2, KRT83, CACNG2, PLXNA4, SHANK1, TLK2, CRYM, NEFH, FAM222A, PTK2, CEP290, PRICKLE1, PHF21A, IQSEC1, MTSS1, NLGN3, LHX5, ECD, GCN1
Column: NIHMS1537448-supplement-SI_dataset_2.xlsx-SI_Dataset_S2_MAGMA-neural-gene-Unnamed_335
Caption: of 698 manually curated gene sets with a neural theme (subdivided into eight categories) (**Supplementary Dataset 2**)

Genes (28): PINK1, NIPBL, SLC23A1, WDR19, IFT172, SLC25A18, GNA13, SGCG, FUZ, RAB1A, ACP2, VPS37D, DGCR8, CLYBL, MRTFB, NTAN1, DUSP8, SLC12A6, NEFL, DNAJC9, TNIK, PPME1, PTPN9, PLXNC1, AMOT, SEMA3A, TERT, GNG3
Column: NIHMS1537448-supplement-SI_dataset_2.xlsx-SI_Dataset_S2_MAGMA-neural-gene-Unnamed_336
Caption: of 698 manually curated gene sets with a neural theme (subdivided into eight categories) (**Supplementary Dataset 2**)

Genes (29): SCUBE1, NALCN, DMRT3, GBF1, PTPN11, CNST, MIB1, GNB1L, TNKS2, ACLY, ANXA7, GHRL, ELAVL4, CACNG2, TUBB3, DMTF1, LYNX1, SGPL1, STON2, SPDYC, KIF2A, PHGDH, NEU1, FAM3D, KRT85, NKX2-3, BUD23, PPM1F, TFAP2A
Column: NIHMS1537448-supplement-SI_dataset_2.xlsx-SI_Dataset_S2_MAGMA-neural-gene-Unnamed_337
Caption: of 698 manually curated gene sets with a neural theme (subdivided into eight categories) (**Supplementary Dataset 2**)

Genes (29): PGD, SHROOM3, SGTB, NEUROD1, TNNC1, COL18A1, PTPRJ, BAIAP2, METTL27, PFKM, ABHD12, SPEG, ALX4, EFNB2, CADM3, SH2D3C, SMG1, GSKIP, NR2F1, SIRPA, CC2D1A, BASP1, PPP1R16B, SLC17A5, TRPM8, PPP3CB, KRT84, PANK1, OLIG3
Column: NIHMS1537448-supplement-SI_dataset_2.xlsx-SI_Dataset_S2_MAGMA-neural-gene-Unnamed_338
Caption: of 698 manually curated gene sets with a neural theme (subdivided into eight categories) (**Supplementary Dataset 2**)

Genes (29): ANKDD1A, ZBTB18, EP400, NFIA, MYOZ1, PLCL2, KRT73, NECTIN1, PRDM16, ATP6V1G2, SHC3, DPYSL4, SPRY4, TSHZ1, TMEM270, FXYD4, DNAI1, GRIN2B, FGFBP3, KCNJ9, ARX, PIN1, MYO16, PTK2B, TGIF1, TRPA1, CHRNA9, FKRP, PPP1R21
Column: NIHMS1537448-supplement-SI_dataset_2.xlsx-SI_Dataset_S2_MAGMA-neural-gene-Unnamed_339
Caption: of 698 manually curated gene sets with a neural theme (subdivided into eight categories) (**Supplementary Dataset 2**)

Genes (29): EPB41L5, NFE2L2, THRA, PPP2R2B, AGAP5, GNB2, NPHP3, WDR53, MCPH1, FBXO45, ARL6, OLIG2, ERRFI1, TSPO, LRRTM1, SHISA9, GIMAP8, KRT77, PPP1R9A, SEMA6B, NXN, IMMT, ARHGEF7, TOM1L2, TRIM3, NIBAN2, TBC1D10B, PEX2, NRXN1
Column: NIHMS1537448-supplement-SI_dataset_2.xlsx-SI_Dataset_S2_MAGMA-neural-gene-Unnamed_340
Caption: of 698 manually curated gene sets with a neural theme (subdivided into eight categories) (**Supplementary Dataset 2**)

Genes (28): MDGA1, SHROOM2, ACTR2, CELSR3, SPRED1, GABRQ, PPP2R3C, ARFGEF2, RGS14, RAB25, HUWE1, GRHL3, SEC24C, TMCC3, THRB, CSRNP1, NFKB1, ARID5B, RAD17, TRPM3, RCAN2, KRT18, TUBA4A, ATP2C1, XPO4, KCNF1, MAGEL2, SHANK2
Column: NIHMS1537448-supplement-SI_dataset_2.xlsx-SI_Dataset_S2_MAGMA-neural-gene-Unnamed_341
Caption: of 698 manually curated gene sets with a neural theme (subdivided into eight categories) (**Supplementary Dataset 2**)

Genes (29): CSMD2, CREB3L2, PRDM11, GPHN, B9D1, LANCL1, FEZF2, VIM, SMCHD1, RAD23B, ZDHHC20, POFUT4, YPEL3, NGF, GDPD5, OVOL2, CAMKK2, ARX, FEZF1, DPYSL4, TYRO3, SLC7A10, SIK1, TIAM1, KCNJ3, PRR13, KCNH8, ANTXR1, SPARCL1
Column: NIHMS1537448-supplement-SI_dataset_2.xlsx-SI_Dataset_S2_MAGMA-neural-gene-Unnamed_342
Caption: of 698 manually curated gene sets with a neural theme (subdivided into eight categories) (**Supplementary Dataset 2**)

Genes (28): STK36, LCN10, EVI5L, PAPLN, SIPA1L2, ZMPSTE24, DPYSL5, SLC4A3, UBR1, CHCHD1, RAF1, SLC25A19, ZDHHC19, TMEM107, MICU2, FKRP, TASP1, ESPN, STAMBP, STX1B, CSPG5, PRDM14, NKX2-1, NEUROD1, DYNC1H1, PCBP2, ULK1, NGFR
Column: NIHMS1537448-supplement-SI_dataset_2.xlsx-SI_Dataset_S2_MAGMA-neural-gene-Unnamed_343
Caption: of 698 manually curated gene sets with a neural theme (subdivided into eight categories) (**Supplementary Dataset 2**)

Genes (29): INTU, TBR1, RNF17, RUSC1, NHLH2, ROBO3, NTF3, DYNC2H1, SEMA3A, ARPP21, CNP, FAM20C, SYN1, CCR2, PNRC2, ACKR1, GPRIN3, PREX2, SLX4, SKI, ZDHHC8, TLR3, CAMK2G, RARA, ST8SIA2, ADGRV1, LRTOMT, ULK2, GABRG1
Column: NIHMS1537448-supplement-SI_dataset_2.xlsx-SI_Dataset_S2_MAGMA-neural-gene-Unnamed_344
Caption: of 698 manually curated gene sets with a neural theme (subdivided into eight categories) (**Supplementary Dataset 2**)

Genes (27): PLAU, RARB, LIN7B, FCGBP, SLC17A7, SLC12A2, PABPC3, AKAP9, PROX2, ZG16, ANO2, AGO2, NR2E1, SLITRK6, GABRB1, HIF1AN, SPEF2, NKX2-2, UTS2, NPAS4, CBX2, KMT2C, CPLX2, HAX1, CHL1, HHIP, CC2D1A
Column: NIHMS1537448-supplement-SI_dataset_2.xlsx-SI_Dataset_S2_MAGMA-neural-gene-Unnamed_345
Caption: of 698 manually curated gene sets with a neural theme (subdivided into eight categories) (**Supplementary Dataset 2**)

Genes (26): SLC12A5, ACOT13, NKX6-1, CPLX2, EHD1, GRHL2, CHAC2, DISP1, ZNF74, TNF, POMK, PGAP6, ABCA3, UTS2R, SLC17A6, PRSS35, SEC23B, PRRC2A, CECR2, SERPINI1, EMC10, MARCKSL1, CPLX1, RARG, ERBB3, MTMR6
Column: NIHMS1537448-supplement-SI_dataset_2.xlsx-SI_Dataset_S2_MAGMA-neural-gene-Unnamed_346
Caption: of 698 manually curated gene sets with a neural theme (subdivided into eight categories) (**Supplementary Dataset 2**)

Genes (26): VCL, FLT1, ASPNAT, PGAP1, PSD3, SLC22A23, PHACTR4, GJD2, CNTN3, XIAP, DLL1, AGPAT2, RASA1, RTN1, VAV3, SYNPR, FRS2, JPH1, AFG3L2, NOS1, EVC2, ZNHIT3, NCOA1, TNR, COL27A1, KDM2B
Column: NIHMS1537448-supplement-SI_dataset_2.xlsx-SI_Dataset_S2_MAGMA-neural-gene-Unnamed_347
Caption: of 698 manually curated gene sets with a neural theme (subdivided into eight categories) (**Supplementary Dataset 2**)

Genes (25): AP3M1, PPP3CA, YWHAG, PSMA6, PRCP, DSCAML1, TMEM176B, TOP2B, TMEM231, CEP290, RB1, NOS2, LRRTM1, GRIK3, NMUR2, SLC39A5, SLC24A2, PPP1R9B, NKD1, AP3M2, IGF2BP1, MTUS2, MYO16, PPARGC1A, PRRC2C
Column: NIHMS1537448-supplement-SI_dataset_2.xlsx-SI_Dataset_S2_MAGMA-neural-gene-Unnamed_348
Caption: of 698 manually curated gene sets with a neural theme (subdivided into eight categories) (**Supplementary Dataset 2**)

Genes (24): REV3L, SLC8A2, GPC5, SLC30A4, NME7, TSPOAP1, CAMK2N2, CAMKK2, NOS3, ATF7, STAT2, TCTN1, HCN1, LRRC7, ZIC5, UBE2N, ITIH5, LMNB2, SLC17A7, FUZ, GPR146, TP53BP2, AP3M2, PTBP2
Column: NIHMS1537448-supplement-SI_dataset_2.xlsx-SI_Dataset_S2_MAGMA-neural-gene-Unnamed_349
Caption: of 698 manually curated gene sets with a neural theme (subdivided into eight categories) (**Supplementary Dataset 2**)

Genes (24): FAT4, RFNG, B4GALNT3, TP73, TGDS, LPCAT2, YAE1, FBXO11, IL1RAPL1, NOTCH1, CLTRN, HIPK2, SLC35A1, BSN, KAT6B, KIF17, ORAI1, LIAS, PTPN21, DNMT3L, ZNF813, TBR1, PKM, PYGO2
Column: NIHMS1537448-supplement-SI_dataset_2.xlsx-SI_Dataset_S2_MAGMA-neural-gene-Unnamed_350
Caption: of 698 manually curated gene sets with a neural theme (subdivided into eight categories) (**Supplementary Dataset 2**)

Genes (23): SLC35A4, VAX1, NPC1, DUSP29, RAI1, PHF19, RPL27A, UNC79, SLC40A1, PTPRD, FRMPD4, SRD5A3, CAMKV, SCUBE1, DLGAP3, KLK8, CKMT1B, TRH, ZNF404, GPR180, SHANK3, RNF182, SLC39A13
Column: NIHMS1537448-supplement-SI_dataset_2.xlsx-SI_Dataset_S2_MAGMA-neural-gene-Unnamed_351
Caption: of 698 manually curated gene sets with a neural theme (subdivided into eight categories) (**Supplementary Dataset 2**)

Genes (23): FLOT1, GRM2, ZNF445, TRIO, IFT81, NPPC, CACNG8, MBNL2, UNC5A, SLC35E2B, TSPAN31, PRX, HRH3, RPL38, PKDCC, ZNF502, SOCS7, LILRB3, NMU, RC3H2, TTC21B, COL18A1, PTPRG
Column: NIHMS1537448-supplement-SI_dataset_2.xlsx-SI_Dataset_S2_MAGMA-neural-gene-Unnamed_352
Caption: of 698 manually curated gene sets with a neural theme (subdivided into eight categories) (**Supplementary Dataset 2**)

Genes (23): EVC2, CDK4, RAP2A, CIT, SRR, ZNF229, CADPS2, CDON, CIDEC, EHMT1, PROKR1, SPRY4, DOCK8, SAMD8, CNTN2, SLC35E2B, ETNPPL, NPR2, PARK7, SLC39A5, RPS6KA3, PTPRZ1, PRICKLE2
Column: NIHMS1537448-supplement-SI_dataset_2.xlsx-SI_Dataset_S2_MAGMA-neural-gene-Unnamed_353
Caption: of 698 manually curated gene sets with a neural theme (subdivided into eight categories) (**Supplementary Dataset 2**)

Genes (23): FARSA, ADGRV1, APH1A, SLC43A2, RXRA, IPO5, TMPRSS2, SYNPO, KDM8, AP2B1, NEUROG2, EGLN3, TULP3, NPY1R, CDC42BPA, AMER1, RAPGEF5, SLC16A9, ARL6, KLK8, SLC27A5, VDAC2, BCAN
Column: NIHMS1537448-supplement-SI_dataset_2.xlsx-SI_Dataset_S2_MAGMA-neural-gene-Unnamed_354
Caption: of 698 manually curated gene sets with a neural theme (subdivided into eight categories) (**Supplementary Dataset 2**)

Genes (24): RASGEF1C, NPY2R, TSFM, DOCK9, ADGRL1, SLC27A4, ARID5B, P2RY2, LEF1, BCL11B, HIRA, TCTN2, ITIH2, USP18, SLC1A2, FABP7, RYK, CPEB1, STX1B, LIN52, IQCE, SLC45A3, SHANK3, GSC
Column: NIHMS1537448-supplement-SI_dataset_2.xlsx-SI_Dataset_S2_MAGMA-neural-gene-Unnamed_355
Caption: of 698 manually curated gene sets with a neural theme (subdivided into eight categories) (**Supplementary Dataset 2**)

Genes (24): FTO, SLC4A7, CEND1, NRCAM, LDB3, NEUROD6, DUSP14, SYNPO, ANTXR1, UBB, GRHL2, TOM1L2, RERE, CDC42BPB, SPAG9, CNDP1, VWF, KIN, NLGN1, RYR1, DLG1, TNRC6C, PINK1, TMC1
Column: NIHMS1537448-supplement-SI_dataset_2.xlsx-SI_Dataset_S2_MAGMA-neural-gene-Unnamed_356
Caption: of 698 manually curated gene sets with a neural theme (subdivided into eight categories) (**Supplementary Dataset 2**)

Paper: PMC6778520 (part 13 of 22)
